Gene lists read by software from the paper's tables and supplementary files (Rummagene). Names were converted to human gene symbols, whatever the organism studied; row order is not kept.

Genes (27): ASXL1 ATM BCOR CD164 CEBPA CHEK2 DNMT3A ETV6 EZH2 GATA2 JAK2 KDM6A NPAT NPM1 PARP1 PHF6 RAD21 SF3B1 SMC4 SRSF2 STAG2 TERT TET2 TP53 U2AF1 WT1 ZRSR2
Column: cancers-16-03208.nxml-Table_1-Mutation

Paper: PMC11430625
